Paper: PMC7552740
Gene lists read by software from the paper's tables and supplementary files (Rummagene). Names were converted to human gene symbols, whatever the organism studied; row order is not kept.

Column: Table_1.DOCX-1-Target_gene
Caption: calculated using the 2–Δ Δ Ct method. Primers used in qPCR are shown in **Supplementary Table S2**  Details of primer sequences, expected product size, and annealing temperature (Tm,°C) of genes used for quantitative PCR  Click here for additional data file
Genes (10): ALKBH5, FTO, METTL14, METTL3, WTAP, YTHDC1, YTHDC2, YTHDF1, YTHDF2, YTHDF3
